Paper: PMC4539889
Source: Rummagene, which extracts columns of genes from supplementary tables. Genes are given as human symbols even where the study used another organism, and not in the table's order.

Column: 40425_2015_82_MOESM1_ESM.docx-0-Additional_File_1_Antibodies_used_for_flow_cytometry_along_with_their_corresponding_cell_phenotypes
Genes (7): CCR7 CD80 CD4 TLR4 MRC1 TLR9 FCGR1A
